Source: Rummagene, which extracts columns of genes from supplementary tables. Genes are given as human symbols even where the study used another organism, and not in the table's order.

Genes (1055): A2M AAAS AACS AAMP AASS ABCB8 ABCC10 ABCC3 ABCC5 ABCD4 ABCF3 ABCG1 ABHD11 ABHD14B ABHD16A ABTB1 ACAA1 ACAD10 ACAD11 ACBD4 ACCS ACP2 ADA ADAM32 ADAM33 ADAMTSL1 ADARB1 ADCY3 ADCY4 ADCY6 ADD1 ADGRD1 ADGRL4 ADHFE1 ADM AEBP2 AFAP1L2 AGER AKR1B1 AKR1C1 AKR1C2 AKT2 ALAD ALDH3B1 ALKBH2 ALS2CL AMBRA1 AMDHD2 AMT AMZ2 ANAPC5 ANKRD13D ANKRD28 ANKRD52 ANKRD54 ANKZF1 ANO9 ANXA6 AP1G2 AP5Z1 APBB1 APEX1 APOL3 ARAP1 ARAP3 ARF5 ARFGAP1 ARFGEF1 ARHGAP26 ARHGAP27 ARHGAP4 ARHGAP9 ARHGEF16 ARHGEF4 ARHGEF40 ARID5A ARL2 ARL6IP4 ARMCX4 ARPC3 ASTE1 ATAT1 ATF3 ATG13 ATG16L1 ATG16L2 ATG4B ATG9A ATP13A1 ATP5MC1 ATP6V0B ATRX ATXN2L ATXN7L2 AUP1 AXIN1 AZIN2 B4GALNT3 B4GALNT4 B4GALT3 B9D1 BAP1 BAX BBS1 BCKDK BCL2L11 BCL3 BCS1L BDH2 BOC BRAT1 BRD1 BRF1 BRMS1 BRPF1 BTN3A2 BTN3A3 BUD23 C1QTNF6 C2CD2L C6orf136 C8orf58 CACNB3 CAD CALCOCO1 CAPN1 CAPRIN2 CARD19 CARD8 CARD9 CARS1 CARS2 CASC3 CASP4 CBS CC2D1B CCDC136 CCDC14 CCDC157 CCDC183 CCDC24 CCDC28B CCDC74A CCDC88B CCDC90B CCDC9B CCHCR1 CCNK CCNL2 CCT8 CD164L2 CD36 CD3E CDC23 CDIN1 CDIPT CDK10 CDK11A CDK18 CDK2 CDK20 CEACAM19 CEP192 CERS2 CERS4 CFAP119 CFAP157 CFAP69 CFAP70 CFH CHCHD7 CHD6 CHKB CHORDC1 CHRD CHTF18 CIMAP3 CIZ1 CLEC16A CLEC7A CLIC3 CLMN CMYA5 CNNM3 CNOT3 CNST COASY COL7A1 COL9A3 COPG1 COPS3 COPS6 COQ10A COQ6 COQ8A CPNE1 CPNE3 CPSF1 CPSF7 CPT1B CRBN CREB3 CREB3L4 CREBRF CREBZF CRELD1 CRIP1 CRIP2 CRTC2 CSF3R CSTF2 CSTPP1 CTPS1 CTSF CUTA CXorf38 CYB5R1 CYP27B1 CYP4F12 CYP4V2 CYTH2 CYTH4 DALRD3 DBNL DCTN1 DCTN2 DCTN3 DDAH2 DDIT3 DDR1 DDX11 DDX18 DDX23 DDX27 DDX41 DDX46 DDX47 DDX51 DDX55 DENND4B DENND6B DERL3 DFFB DGAT1 DGCR2 DGCR8 DGKA DGKZ DHRS13 DHRS2 DHRS4L2 DLG1 DLG3 DMKN DNAH1 DNAH10 DNAJC11 DNAJC2 DNAJC4 DNHD1 DOCK8 DPAGT1 DPF2 DPH7 DPP7 DRAP1 DRC3 DTX3 DUSP28 DVL3 DXO DYNC1LI1 DZIP3 ECI2 ECM1 EED EFEMP2 EFNA1 EGFL8 EIF2B4 EIF2B5 EIF3B EIF3D EIF4G1 EIF6 ELAC2 ELF3 ELMO2 ELMOD3 ELOVL1 ELP5 EMD EMG1 EML3 ENDOV ENO2 ENPP2 EOGT EPN3 EPS8L1 EPS8L2 EPSTI1 ERBB3 ERCC3 ERI1 ERICH1 ESPL1 ESYT1 EWSR1 EXOC3 EXOC7 EXOSC2 F12 FAABTP FAAH FADS3 FAF2 FAH FAHD2B FAM241B FANK1 FASTK FBXL6 FBXO7 FBXW5 FCGR2B FCHSD1 FCSK FES FGD2 FGD3 FGFR1 FHIP2B FLAD1 FLII FLNA FLOT1 FMO1 FSAF1 FTSJ1 FXYD3 GAA GABARAPL1 GAK GALE GALT GAPDH GAREM2 GBA2 GBGT1 GCA GDPD3 GFUS GIGYF1 GLYCTK GMPPA GMPR2 GNPTG GOLGA2 GORASP1 GPAA1 GPAT2 GPATCH4 GPC1 GPS1 GRINA GRIP2 GRK2 GSAP GSDMD GSS GSTK1 GSTZ1 GTF2H2 GTF2H4 GTPBP3 GUCY1A1 GUK1 H2AZ1 HAAO HACL2 HAT1 HAUS7 HAX1 HCFC1R1 HDAC1 HDAC10 HDAC3 HDAC6 HDAC7 HDLBP HECTD3 HELZ2 HEMK1 HERPUD2 HEXD HFE HID1 HIP1R HK1 HLA-C HLA-DMA HLA-DOB HMBS HMG20B HMGN1 HMGN2 HNRNPH1 HNRNPM HPN HPS4 HS2ST1 HSF4 HSH2D HSPG2 HTRA2 HTT HYI HYOU1 IBTK ICOSLG IDH3A IDH3B IDH3G IDI1 IFFO1 IFI44 IFRD2 IFT172 IFT43 IFT80 IK IL11RA IL17RC IL32 ILF2 ILK ILKAP IMP4 IMPDH2 ING4 INPP5J INTS11 INTS3 INTS6 INVS IPO4 IRAG2 IRF7 ITFG2 ITGA3 ITGA5 ITGA7 ITK ITPRID2 ITSN2 IZUMO4 JAML JMJD7-PLA2G4B KANK1 KAT6B KAZN KCNC4 KDM2B KDM3A KDM3B KIAA1671 KLC2 KLF4 KLF6 KLHL35 KLK5 KLRD1 KLRK1 KRI1 KRT15 KRT18 KRT8 KRT80 KRTCAP2 L3MBTL2 LAMA4 LAMB2 LARGE2 LDLRAP1 LEMD2 LEMD3 LIG3 LIMS2 LLGL1 LMF2 LMLN LMNTD2 LRCH4 LRRC41 LRRC51 LST1 LTC4S LUC7L LYPLA2 LZTR1 MAEA MAF1 MAGED1 MAGOHB MAMDC4 MAN2A2 MAN2B1 MANSC1 MAP1LC3A MAP2K2 MAP4K2 MAPK3 MAPKBP1 MARS1 MBD3 MBD6 MCAM MCM3AP MCOLN1 MCRS1 MDGA1 MDK MDP1 MECR MED23 METTL17 METTL2B METTL3 MFN1 MFSD2A MGAT4B MIB2 MICAL1 MICALL2 MIIP MITD1 MKRN1 MLF2 MLST8 MLXIP MMS19 MMS22L MOB2 MOK MORF4L1 MOSPD3 MOV10 MPDZ MRPL52 MRPL55 MRPS18A MS4A6A MST1 MSTO1 MT1E MTA1 MTA2 MTCH1 MTG1 MTMR11 MTX1 MUS81 MUTYH MXRA8 MYD88 MYL6 MYL6B MYO1G NAA10 NAA40 NACA NADSYN1 NAGA NAGK NBEAL2 NCAPD2 NCF4 NCKAP5L NCKIPSD NCOR2 NDRG2 NDUFAF7 NDUFB10 NDUFS3 NDUFS7 NDUFV1 NECAB3 NECAP1 NECAP2 NEK9 NELFCD NELFE NF1 NFATC4 NFKBIB NFKBIZ NGDN NICN1 NISCH NKIRAS2 NKTR NLK NLRC5 NME4 NMRK1 NMT2 NOP16 NOP2 NOTCH4 NPHP1 NPHP3 NPHP4 NPR2 NPRL2 NR1H3 NRBP2 NSD1 NSUN5 NT5C3B NUCB1 NUDT22 NUDT8 NUP54 OBSL1 OCIAD2 OGFOD2 OPLAH OS9 OTUD5 OVGP1 P2RX4 P3H1 PA2G4 PACS2 PAPOLG PAQR6 PAXX PCBP4 PCCB PCDHA13 PCID2 PCIF1 PDCD6 PDE1B PDE4DIP PDHB PDZD11 PEX1 PFDN5 PFKL PGAP1 PGGHG PHB2 PHF1 PHF20L1 PHF6 PHF7 PHIP PHLDB1 PHRF1 PHYHD1 PI4KA PIAS3 PIDD1 PIEZO1 PIGO PIGQ PIK3CD PILRB PINK1 PIP4P1 PISD PITPNM1 PKD1 PLAGL1 PLCD1 PLCD4 PLEKHG3 PLEKHH2 PLK3 PLPBP PLXNB1 PLXNB3 PMM1 PNP PNPLA2 PNPLA7 PNPT1 POFUT2 POGZ POLK POLM POLR1C POLR2G POLR3C POLR3GL POMT1 POMT2 POP5 POR PORCN PPFIBP2 PPIE PPIL2 PPM1M PPOX PPP1R16A PPP1R35 PPP1R7 PPP2R1B PPP5C PQBP1 PRC1 PREB PREX1 PRMT5 PRODH PRP4K PRPF39 PRPF40B PRRC2A PRRG2 PRX PSMB4 PSMB8 PSMD11 PSMD13 PSMD4 PSME1 PSME2 PSRC1 PTCD3 PTGR2 PTGS2 PTMA PTP4A3 PTPN18 PTPN21 PTPN6 PTTG1 PWP2 PXDN QARS1 RAB11FIP1 RAB24 RAB3IP RABGGTA RABL6 RACK1 RAD52 RAD54L2 RAD9A RAI2 RALGDS RAN RANGRF RAP1GAP RAPGEF3 RASL10A RASSF7 RBCK1 RBM33 RBM45 RBM5 RCCD1 RCHY1 REC8 RELA RELL2 RELT RETREG2 RGL2 RGP1 RGS4 RHBDF1 RHBDF2 RHPN1 RIOK1 RMND5B RNF123 RNF181 RNF207 RNF214 RNF215 RNF220 RNF40 RNF44 RNH1 RNPEPL1 ROBO3 RPGR RPL10 RPL13 RPL13A RPL18 RPL23 RPL28 RPL9 RPLP0 RPP21 RPP30 RPS18 RPS2 RPS20 RPS21 RPS28 RPS6KB2 RRP12 RRP8 RUFY1 RUSC1 RWDD2B S100A13 SAMD4A SBF1 SCARB1 SCRN2 SDC3 SDK1 SEC14L2 SEC24C SELENBP1 SELENOS SEMA3B SEPTIN3 SETD4 SETD6 SETMAR SFI1 SFT2D1 SGSM3 SH2D3A SH3BP2 SH3TC1 SHE SHISA5 SHROOM4 SKIC2 SKIL SLAIN2 SLC12A9 SLC17A9 SLC22A5 SLC25A37 SLC26A6 SLC29A1 SLC2A3 SLC33A2 SLC35B1 SLC37A4 SLC75A1 SLCO1A2 SMARCC2 SMARCD3 SMOX SMPD4 SMTN SNRPA1 SNRPE SNX15 SNX16 SNX17 SORBS3 SP140L SPAG4 SPATA20 SPATA7 SPEF2 SPNS1 SPRYD3 SPTAN1 SRA1 SREBF1 SRSF5 SSH3 SSR2 SSX2IP STAB1 STAG3 STARD3 STARD3NL STAT2 STAT5B STING1 STK32C STX18 STX4 SULF2 SUN1 SYNE1 SYT8 SYTL1 SYVN1 SZT2 TAB3 TAF1C TAFAZZIN TAMM41 TAP1 TBC1D20 TBC1D25 TBK1 TCAIM TCEA2 TCEAL4 TCF7 TCIRG1 TCOF1 TDG TELO2 TFAP2A TFPI THAP7 THBS3 TIMM10B TINAGL1 TINF2 TJAP1 TKFC TLE2 TLN2 TM7SF2 TMEM107 TMEM116 TMEM120A TMEM138 TMEM147 TMEM150A TMEM175 TMEM218 TMEM222 TMEM234 TMEM25 TMEM33 TMEM79 TMEM91 TMUB2 TNFAIP2 TNFRSF10B TNFRSF25 TNFRSF4 TNNT2 TNRC6A TNS2 TOMM40 TONSL TOP3B TPCN1 TPM2 TPM3 TPP1 TPRN TPT1 TRABD TRAF4 TRAPPC13 TRAPPC6B TREX1 TRIM33 TRIM45 TRIM69 TRMT112 TRMT13 TRMU TRNAU1AP TROAP TRPM7 TRPT1 TRPV6 TSEN2 TSPAN1 TSPAN17 TSPAN31 TSSC4 TSTD1 TTC3 TTC31 TTC5 TTC8 TTLL3 TUBA4A TUBGCP6 TXNRD2 UAP1L1 UBE2Q1 UBE2V1 UBXN1 UCKL1 UNC45A UQCRQ UROD USP11 USP15 USP16 USP20 USP42 VARS1 VARS2 VCP VILL VIM VPS13D VPS16 VPS26C VPS28 VPS37A VPS51 WBP1 WDFY4 WDR45 WDR46 WDR55 WDR6 WDR70 WDR73 WDR74 WDR81 WDR83 WDR90 WDTC1 WRAP53 WRAP73 XPOT YBX3 YDJC YPEL4 ZCCHC8 ZDHHC4 ZFAND1 ZFAND2B ZFPL1 ZFYVE19 ZFYVE26 ZGPAT ZKSCAN3 ZMIZ2 ZNF10 ZNF181 ZNF232 ZNF3 ZNF419 ZNF438 ZNF446 ZNF577 ZNF662 ZNF691 ZNF7 ZNF711 ZNF76 ZSCAN25 ZSWIM7 ZSWIM8 ZWINT ZYX
Column: srep01689-s2.xls-S42_NBS_vs_HER-2_ve-Unnamed_5
Caption: Supplementary InformationSupplementary Files

Genes (120): ACTN4 AHCTF1 AHSA1 ANKRD11 ANXA11 AOPEP AP1G1 ARHGEF11 ATR BBS1 BCL11A BIRC3 CAMLG CCDC14 CD36 CD81 CD99L2 CDH1 CLPX CNOT2 COG2 CPSF4 CPSF6 CRELD1 CYRIB DAP3 DLG3 DYM ECHDC1 EHF EIF4G1 ERBIN FNBP4 GABARAPL1 GART GLS GNAI2 GPR160 GPS1 GUCD1 GUK1 HDLBP HECTD1 HERC1 HNRNPC IDH3A ILF2 IRF6 ITPRID2 KIAA1217 KLHL5 LTA4H LUC7L2 LZTS2 MAK MAP3K8 MCCC1 MFSD12 MIA3 MORF4L1 MPPE1 MTFR1L NAP1L1 NCK2 NDRG1 NFKBIE NISCH NOD2 NRIP1 PCM1 PFDN2 PID1 PLAGL1 PPM1A PPP2R5C PRRC2C PTBP3 PTK2 RABGAP1L RAI14 RAP1B RBIS RBMS1 REPIN1 REPS1 RFFL RNASEH2B RPL37 RPS24 SARAF SDCBP SETD5 SIX5 SLC25A16 SLC37A4 STING1 STX16 SUB1 SYNCRIP SYTL2 TANK TAPBP THTPA TIA1 TMBIM6 TPP2 TRIM24 TRMO TSC22D2 UBE2D3 USP15 USP53 WAC YPEL5 YY1AP1 ZC2HC1A ZFAND3 ZFAND5 ZFAND6 ZNF263
Column: srep01689-s2.xls-S42_NBS_vs_HER-2_ve-Unnamed_6
Caption: Supplementary InformationSupplementary Files

Genes (1637): ABCA8 ABCB9 ABCE1 ABHD11 ABHD14B ABI1 ABL2 ACAP2 ACCS ACER3 ACLY ACSF2 ACTR2 ACVR1B ADAM10 ADAM9 ADAMTS9 ADARB1 ADCY3 ADGRG1 ADGRL2 ADH5 ADNP ADRM1 AFDN AFMID AGAP3 AGPAT3 AGTRAP AHCTF1 AHCYL1 AHI1 AHSA1 AIG1 AKAP1 AKAP13 AKAP9 AKR1A1 ALDOA ALG11 ALG2 ALG9 ALKBH2 ALKBH3 ALPK1 ALS2 AMD1 AMMECR1L AMPD2 ANAPC10 ANK2 ANKLE2 ANKMY1 ANKRD13A ANKRD17 ANKRD28 ANKRD46 ANO6 ANP32B ANXA11 ANXA2 ANXA5 ANXA6 AOPEP AP1G1 AP2A2 AP3D1 AP3M1 AP3S1 AP5M1 APAF1 APBB2 APCDD1L API5 APIP APOBEC3D APOL1 APOL2 APOL3 AR AREL1 ARF4 ARFGAP1 ARHGAP27 ARHGAP42 ARHGEF3 ARHGEF7 ARHGEF9 ARID1B ARID4A ARID4B ARID5B ARIH1 ARIH2 ARK2N ARL13B ARL5A ARMC6 ARNT ARPC1A ARPC2 ASAP1 ASNS ASPH ASPSCR1 ASTE1 ASXL1 ATAD2 ATAD2B ATF2 ATF7IP ATG12 ATG16L2 ATG7 ATP11B ATP11C ATP13A3 ATP1B3 ATP2B1 ATP2C1 ATP5F1C ATP5MK ATP5PB ATP6V0B ATP6V1H ATP9A ATP9B ATPAF2 ATXN2 ATXN2L AUTS2 AXL B3GALNT2 B4GALT4 BANP BAZ2B BBIP1 BBOF1 BBS9 BCAR1 BCAT2 BCL11A BCL2L11 BCOR BCS1L BID BIRC3 BLOC1S6 BLTP2 BMAL1 BOC BOD1L1 BOLA3 BPGM BPHL BPTF BRD10 BRD9 BROX BRPF3 BSDC1 BTBD10 BTBD3 BTBD9 BTN2A1 BZW1 C19orf12 C1orf174 C1orf52 C5orf24 C6orf136 CA2 CALCRL CALD1 CAMK1 CAMK2D CANX CAPN10 CAPRIN2 CARD8 CARMIL1 CARS1 CARS2 CASK CASP3 CAST CBFA2T2 CBLB CBR4 CBX4 CBY1 CCDC122 CCDC14 CCDC57 CCDC66 CCDC82 CCDC88C CCDC91 CCDC92 CCM2 CCNB1IP1 CCNC CCND3 CCNL2 CCNT2 CCT2 CCT4 CD151 CD44 CD47 CD53 CD55 CD63 CD79B CD82 CDC42 CDC42BPA CDC42EP1 CDC42SE2 CDCA7 CDH1 CDH11 CDK10 CDK12 CDK16 CDK2 CDK5RAP1 CDK5RAP2 CDK8 CDS1 CDS2 CDYL CEACAM1 CELF1 CEP164 CEP170 CEP57 CEP63 CEP68 CEP83 CEP95 CERCAM CERS4 CERS5 CERT1 CFAP69 CFLAR CHCHD6 CHCHD7 CHD2 CHD4 CHD6 CHD8 CHKB CHMP2B CHP1 CHTF8 CHTOP CIDEB CISH CKMT2 CLASP1 CLCC1 CLDN12 CLDND1 CLEC2D CLMN CLSTN1 CMC2 CMTM7 CNIH1 CNOT2 CNOT7 CNOT8 CNOT9 COA1 COA4 COA8 COG2 COL12A1 COL1A1 COL6A3 COL9A2 COPE COPS5 COPS7B COX17 COX7C CPAP CPEB2 CPNE1 CPSF6 CRAT CREBBP CRELD2 CRIM1 CRIP2 CRTAP CRYZL1 CS CSAD CSF2RB CSNK1A1 CSNK1D CSNK1E CSRP1 CSRP2 CSTPP1 CTBP1 CTBP2 CTBS CTDSP2 CTDSPL CTDSPL2 CTNNA1 CTNND1 CTSB CTTN CUL2 CUL3 CXXC5 CYB561A3 CYLD CYRIB CYTH3 CYTIP CYYR1 D2HGDH DAP3 DAZAP1 DBR1 DCAF16 DCAF6 DCN DCTD DCUN1D4 DCUN1D5 DDR1 DDX11 DDX39B DDX3X DDX42 DDX6 DECR1 DECR2 DEDD2 DENND10 DENND3 DENND4A DENND4C DENND5A DESI2 DGCR2 DGKA DGKH DGLUCY DGUOK DHRS4L2 DHRS7B DHX9 DIPK2A DLG1 DLST DMTF1 DNAJA1 DNAJB14 DNAJB6 DNAJC17 DNAJC24 DNAJC5 DNM1L DOCK8 DOCK9 DPH5 DPP4 DPP8 DPY30 DRAM2 DSTN DTNA DTWD1 DTYMK DUSP10 DYRK1A DYRK3 EAF2 EBAG9 EBPL ECPAS EDEM1 EDRF1 EEA1 EEF1A1 EEF1AKMT2 EEF1D EEIG1 EFCAB11 EFCAB14 EFEMP1 EFNA1 EFR3A EFS EGLN1 EGLN3 EHBP1L1 EIF1 EIF2S3 EIF3H EIF3I EIF3K EIF4A1 EIF4A2 EIF4B EIF4G1 EIF4G2 EIF4G3 EIF5 EIPR1 ELK3 ELL2 ELMOD3 ELP2 ELP6 ENAH ENO1 ENOSF1 ENPP2 ENTPD1 ENTPD6 ENTREP1 ENY2 EPB41L1 EPB41L2 EPM2A EPN1 EPN2 EPS8 ERCC1 ERCC6L2 ERCC8 ERF ERP29 ESAM ESM1 ESRP1 ESYT2 ETFA ETFRF1 ETHE1 ETS2 ETV3 EVA1C EVC EWSR1 EXD2 EXOC3 EXOC7 EXOSC1 EXOSC3 EXTL2 EYA3 EZH2 EZR F3 FAAP20 FAM107B FAM114A2 FAM193B FAM204A FAM20A FAM53B FAM91A1 FAP FBH1 FBLN2 FBRS FBXL3 FBXO3 FBXO33 FBXO38 FBXO9 FDFT1 FEZ2 FGF13 FGFR1 FGFR1OP2 FGFR2 FHIP1A FHL2 FIP1L1 FKBP1A FKBP4 FLAD1 FLNA FLOT2 FLYWCH1 FMNL2 FMO1 FMO3 FN1 FNBP1 FNDC3B FOXK2 FOXN2 FOXN3 FRMD4A FRS2 FURIN FXR1 FYN FZD6 G3BP1 G3BP2 GALE GALK2 GAPVD1 GATA2 GATAD2A GCNT2 GCOM1 GCSAM GDPD5 GGACT GGCX GGT5 GGT7 GIMAP4 GIPC1 GIT2 GK GLB1 GLCCI1 GLIPR2 GLT8D1 GMDS GMPR2 GNAS GNG2 GNLY GNPTAB GOLGA4 GOLT1B GORAB GOSR1 GPALPP1 GPATCH2L GPBP1L1 GPCPD1 GPHN GPX3 GRAMD1A GRAMD2B GRB10 GRB7 GRK3 GSE1 GSK3B GSTM4 GSTZ1 GTF2A2 GTPBP1 GTPBP10 GUCD1 GUCY1A1 GUCY1B1 GUK1 GYG1 GYPC HACE1 HADH HAPLN3 HDAC7 HEBP2 HELLS HELZ HERC1 HERPUD2 HIKESHI HIPK3 HIRIP3 HIVEP1 HIVEP2 HLA-DMA HLA-F HM13 HMCN1 HMGA1 HMGCS1 HMGN1 HNMT HNRNPA1 HNRNPA2B1 HNRNPAB HNRNPD HNRNPDL HNRNPH1 HPS4 HSF4 HSP90AA1 HSP90AB1 HSPD1 HUS1 HUWE1 HYAL2 HYI ICE2 IDH3A IDS IFI16 IFI27L1 IFI44 IFI44L IFNAR2 IFRD2 IFT122 IFT43 IFT88 IL10RA IL16 IL18BP IL33R IL4R IL7R ILF2 ILF3 IMMP1L IMPA1 INPP4B INPP5K INTS12 IP6K2 IQCH IRF1 IRF9 IRX5 ISCU IST1 ISYNA1 ITGA6 ITGB1 ITGB1BP1 ITPRID2 IVNS1ABP JADE1 JAG1 JAG2 JKAMP JMJD7 JPT2 KALRN KANSL2 KARS1 KCMF1 KCNJ15 KCNMA1 KCTD20 KCTD9 KDM4C KDM6A KDM7A KIAA0040 KIAA0232 KIAA0319L KIAA1191 KIF12 KIF13A KIF16B KIF2A KIFC1 KIFC3 KIN KITLG KLC1 KLF7 KLHDC10 KLHL18 KLHL24 KLHL28 KMT2E KMT5A KMT5B KPNA1 KRIT1 KRT15 KTN1 KYAT3 L2HGDH L3HYPDH LAMA5 LAMB1 LAMTOR3 LARP1 LARP4 LAS1L LDB2 LDHA LDLR LDLRAD4 LEF1 LETMD1 LGALS1 LGALS3 LGALS8 LGMN LIFR LIMK2 LMNA LMO7 LRCH3 LRIG2 LRR1 LRRC28 LRRC51 LRRCC1 LRRFIP2 LRRK1 LSM12 LSM14A LSM14B LTBP1 LTN1 LUC7L LUC7L3 LY6E LYPD6B LYRM1 MACF1 MACROH2A1 MAGOHB MAK MAN1B1 MANBAL MAP2 MAP2K3 MAP3K4 MAP4K4 MAP7D1 MAPK1IP1L MAPK9 MAPKAP1 MAPT MARF1 MARK3 MBD5 MBP MBTD1 MCAT MCCC2 MCEE MCF2L MCL1 MCM3 MCMBP MCOLN3 MDC1 MDH1 ME3 MEAK7 MED15 MED6 MEF2A MEF2D METAP1 METTL1 MFF MFSD1 MIA2 MICA MICOS10 MINDY3 MIOS MIS18BP1 MKNK1 MKRN1 MLPH MMP19 MMP24OS MMS19 MOB4 MOGS MOK MPHOSPH8 MPP1 MPV17 MR1 MRPL3 MRPL37 MRPL38 MRPL55 MRPS15 MRPS17 MRPS27 MRPS6 MRRF MSL1 MTA1 MTDH MTERF3 MTERF4 MTFR1L MTHFD1L MTMR12 MTMR14 MTMR2 MTMR3 MTRF1 MTX2 MUTYH MX1 MXD4 MYB MYCBP2 MYL6 MYLIP MYO10 MYO18A N4BP2L2 NAA20 NAB1 NAB2 NACA NADK NAF1 NAMPT NAP1L1 NAP1L4 NAT10 NAV2 NBAS NCALD NCK1 NCOR1 NCOR2 NCS1 NDUFAF6 NDUFB2 NDUFS4 NDUFV1 NECTIN4 NEK6 NELFA NELFE NETO2 NEU3 NF1 NFASC NFAT5 NFIA NFIB NFIC NFKBIZ NFXL1 NGLY1 NHERF1 NHSL1 NHSL3 NIN NIPA2 NIPAL2 NISCH NKTR NME2 NME4 NMRK1 NOAZFP NOC4L NOD1 NONO NOSTRIN NOTCH3 NPAT NPHP4 NPIPB5 NPM1 NR1H3 NR2C2AP NRDC NRP1 NSD2 NSFL1C NSMAF NSMCE2 NSMF NSRP1 NSUN2 NUB1 NUBP2 NUP35 NUP50 NUP54 NUP58 NUP98 NXPE3 OCRL ODF2 OFD1 OGFOD2 OGT OPA1 ORC3 ORC4 ORMDL1 OSBPL9 OXR1 PABPC4 PACRGL PACSIN2 PACSIN3 PALM2AKAP2 PAM PAN3 PARP6 PARVA PASK PAWR PAXIP1 PBRM1 PBX1 PBX3 PCBP2 PCBP4 PCED1B PCGF3 PCM1 PCNP PCNX1 PCNX4 PDCD4 PDCD6 PDCD6IP PDE4DIP PDE7A PDE8A PDIA3 PDPR PDSS1 PEA15 PEX10 PEX16 PEX19 PEX5 PFDN5 PFKFB3 PGM3 PHACTR4 PHC2 PHF11 PHF12 PHF14 PHF20 PHF20L1 PHF21A PHF3 PHF8 PHOSPHO2 PICALM PIEZO1 PIGF PIK3C2A PIKFYVE PILRB PINX1 PIP5K1B PISD PITHD1 PITPNB PKM PKP4 PLA2G12A PLAGL1 PLAT PLCL1 PLD3 PLEKHS1 PLPP1 PLXNB3 PMAIP1 PNISR PNO1 PNPLA2 PNPLA8 POFUT2 POGK POGZ POLA1 POLG POLR3H PON2 POSTN POU2F1 PPARG PPFIBP2 PPHLN1 PPM1K PPP1CA PPP1R12A PPP1R13B PPP1R2 PPP1R3E PPP2R2A PPP2R5A PPP2R5C PPP3CB PPP6R3 PPT2 PRDM2 PRELID3B PREPL PRKAG2 PRKAR1A PRKCI PRKRA PRKRIP1 PROM1 PROSER1 PRPF39 PRPSAP2 PRRC2C PRRX1 PSMA1 PSMA2 PSMA4 PSMA6 PSME4 PSMG4 PSPH PTBP1 PTBP2 PTEN PTGER4 PTGES3 PTK2 PTMA PTP4A2 PTPMT1 PTPN12 PTPN2 PTPN4 PTPRC PTPRK PUF60 PUM1 PUM2 PWWP2A PWWP3A PXDN PYM1 QKI QTRT2 R3HDM1 R3HDM4 RAB1A RAB2A RAB30 RAB34 RAB40B RAB5A RAB5IF RAB8B RABGAP1 RABGAP1L RABGEF1 RAC1 RAD1 RAD17 RAD23B RAD51D RALGAPB RAN RANBP3 RANGAP1 RAP1B RAPGEF2 RAPGEF5 RARG RBBP6 RBFOX2 RBIS RBKS RBM14 RBM14-RBM4 RBM3 RBM39 RBM47 RBM4B RBM6 RBMX RBPJ RBPMS RBSN RC3H2 RCAN1 RCC2 RCOR3 RDH13 REL RELA RELCH REPIN1 REPS1 RERE REV1 REXO2 RFC5 RFFL RGL2 RGS12 RGS2 RHBDD1 RHNO1 RHOC RHOH RHOQ RHOT1 RIC8B RIF1 RIMKLB RMDN1 RMDN2 RMP64 RNASEK RNF111 RNF114 RNF121 RNF13 RNF14 RNF146 RNF185 RNF216 RNF217 RNF24 RNF38 RNF43 RNF7 RNH1 RNPS1 RO60 RPE RPL15 RPL18A RPL3 RPL37 RPL5 RPL7L1 RPLP0 RPN2 RPS18 RPS25 RPS3 RPS6KB1 RPS6KL1 RREB1 RSBN1 RSRC2 RSRP1 RWDD3 S100A13 SAE1 SAMD4B SAP30 SAR1A SARAF SCAMP1 SCAPER SCFD1 SCHIP1 SCMH1 SCML1 SCOC SCYL3 SDHC SDR39U1 SEC11A SEC16A SEC22C SEC24B SEC24D SEC31A SEC61A1 SEC63 SELENOI SELENOK SELENOT SEMA3E SEMA4B SEMA4C SEMA6A SENP5 SENP6 SENP7 SEPTIN11 SEPTIN2 SEPTIN6 SEPTIN7 SERBP1 SERF2 SERGEF SERHL2 SERPINA1 SETD2 SETD5 SETD9 SETDB2 SETMAR SETX SF1 SFMBT1 SFSWAP SGCD SGK3 SGSM3 SH3PXD2A SH3TC1 SH3YL1 SHARPIN SHOC2 SIGIRR SIK1 SIK3 SIN3B SIPA1L1 SKA2 SKP1 SLAIN2 SLAMF7 SLC25A14 SLC25A17 SLC25A29 SLC25A30 SLC25A32 SLC25A36 SLC25A40 SLC2A11 SLC33A1 SLC35B3 SLC37A3 SLC38A2 SLC38A6 SLC41A2 SLC50A1 SLC7A2 SLC7A6 SLC8B1 SLC9A7 SLFN11 SLFN12L SLU7 SMARCE1 SMC4 SMCHD1 SMG1 SMG7 SMIM14 SMIM7 SMPDL3A SMTN SMU1 SND1 SNRK SNRPA1 SNRPN SNX13 SNX16 SORBS1 SORBS2 SP100 SP3 SPAG1 SPAG9 SPATA13 SPATA20 SPATA7 SPATS2 SPATS2L SPCS2 SPDYA SPG11 SPOPL SPP1 SPRING1 SPRY1 SREBF2 SREK1IP1 SRP68 SRPK2 SRRM1 SRRM2 SRRT SRSF7 SS18 SSB SSH1 ST13 ST14 ST3GAL1 ST3GAL3 ST3GAL6 ST7L STAG1 STAG2 STAM STARD3NL STAU1 STAU2 STEAP1 STEAP3 STIM2 STING1 STK24 STK25 STK3 STK38L STK4 STK40 STRN3 STX5 STXBP5 SUCO SUGT1 SULF1 SUN1 SUN2 SYNE2 SYT7 SYTL2 SZRD1 TAB2 TAB3 TACC1 TAF11 TAF2 TAMM41 TANC1 TANGO2 TANK TAPT1 TASOR2 TATDN1 TBC1D10A TBC1D10B TBC1D14 TBC1D15 TBC1D2B TBC1D32 TBC1D5 TBC1D8 TBCK TBL1X TBL1XR1 TBPL1 TBX2 TCEAL8 TCEAL9 TCF12 TCF7 TCF7L2 TCOF1 TCP1 TCP11L2 TCTN1 TDP1 TENT2 TEP1 TERF2 TES TET2 TFDP1 TFPI TGFBR2 TGIF2-RAB5IF THADA THAP1 THNSL2 THOC5 THUMPD2 TIA1 TIAL1 TIAM2 TIMCC TIMM17B TIMM8B TIMP1 TINAGL1 TJP1 TJP2 TLE3 TLE4 TLK2 TM2D3 TMBIM4 TMBIM6 TMCO6 TMEM106B TMEM116 TMEM119 TMEM120B TMEM123 TMEM150A TMEM161B TMEM168 TMEM218 TMEM222 TMEM234 TMEM263 TMEM39A TMEM50B TMEM51 TMEM62 TMEM63A TMEM9 TMPO TMTC3 TMX2 TNC TNFRSF10B TNFRSF12A TNFSF10 TNIP1 TNK2 TNRC6B TNS1 TNXB TOP2B TOP3B TOP6BL TOR1AIP1 TOR1AIP2 TP53BP1 TP53BP2 TPD52L2 TPM1 TPM3 TPRG1 TPT1 TRA2A TRA2B TRAPPC10 TRAPPC12 TRAPPC3 TRIM14 TRIM26 TRIM27 TRIM28 TRIM3 TRIP6 TRMT1 TRMT11 TRPC1 TRPC4AP TSC2 TSC22D1 TSC22D2 TSEN15 TSFM TSNAX TSPAN7 TSR1 TSSC4 TTC12 TTC17 TTC3 TTC39B TTLL5 TTLL7 TTYH1 TTYH3 TUBA1C TUBB3 TUBB4B TUFT1 TUT7 TXNDC11 TXNDC16 TXNRD1 TYSND1 U2SURP UBA1 UBAC2 UBAP2 UBE2B UBE2D2 UBE2D3 UBE2G1 UBE2G2 UBE2Q2 UBE2S UBE2V1 UBE4B UBOX5 UBQLN4 UBR5 UBXN4 UCHL3 UGP2 UIMC1 UPP1 UROS USO1 USP10 USP12 USP15 USP21 USP25 USP3 USP34 USP53 USP54 USP9X UVRAG VAV3 VCAN VCL VDR VEGFA VEZT VGLL4 VIPAS39 VMP1 VPS13B VPS26A VPS26B VPS29 VPS37A VPS37B VPS45 VRK2 VWDE WAC WARS1 WBP11 WDPCP WDR1 WDR26 WDR59 WDR6 WDR73 WDR77 WDR82 WDR89 WIPF1 WIPI1 WIZ WNK1 WRN WRNIP1 WSB1 WWP1 XIAP XPNPEP3 XPO1 XPO6 YAF2 YAP1 YBX1 YBX3 YEATS2 YIPF1 YPEL5 YTHDF3 YWHAB YWHAE YWHAQ YWHAZ ZBTB25 ZBTB35 ZBTB38 ZBTB40 ZBTB7B ZC3H11A ZC3H14 ZC3H8 ZC4H2 ZCCHC8 ZDHHC16 ZDHHC5 ZEB1 ZFAND1 ZFAND5 ZFAT ZFR ZFTA ZFX ZFYVE16 ZHX3 ZKSCAN8 ZMAT1 ZMIZ1 ZMIZ2 ZMYM2 ZMYM5 ZNF10 ZNF107 ZNF138 ZNF140 ZNF142 ZNF195 ZNF202 ZNF207 ZNF217 ZNF227 ZNF248 ZNF263 ZNF266 ZNF28 ZNF302 ZNF333 ZNF37A ZNF394 ZNF410 ZNF418 ZNF433 ZNF438 ZNF451 ZNF528 ZNF532 ZNF550 ZNF561 ZNF598 ZNF638 ZNF639 ZNF655 ZNF664 ZNF680 ZNF687 ZNF691 ZNF7 ZNF706 ZNF789 ZNF823 ZNF875 ZNF92 ZNG1A ZNG1B ZNG1E ZNRF1 ZSCAN9 ZZZ3
Column: srep01689-s2.xls-S42_NBS_vs_HER-2_ve-Unnamed_8
Caption: Supplementary InformationSupplementary Files

Genes (977): AASDH ABCB8 ABCD4 ABHD14A-ACY1 ABHD16A ABHD4 ABI1 ACAA1 ACAD8 ACLY ACSL3 ACTG2 ACTN1 ACTR3 ADAM15 ADAM9 ADCK2 ADGRG1 AFF1 AFG3L2 AFMID AFTPH AGFG1 AHSA1 AKAP10 ALDH1A3 ALDH3A2 ALG11 ALKBH5 AMD1 AMMECR1L ANAPC16 ANGPTL4 ANK1 ANK3 ANKIB1 ANKRD10 ANKRD11 ANKRD13D ANKRD6 ANO10 ANO6 ANXA2 ANXA5 AP1G1 AP1S3 AP2M1 AP2S1 APH1A APLP2 APOBEC3D APOL3 APP APPBP2 ARCN1 ARF4 ARFGAP2 ARFGEF2 ARFIP2 ARHGAP1 ARHGAP4 ARHGAP40 ARHGEF7 ARID1B ARID4B ARIH2 ARL1 ARL14EP ARPC2 ATAD3A ATAD3B ATF2 ATG16L1 ATG7 ATOSA ATP2A2 ATP5MC2 ATP5PB ATP5PD ATP6AP1 ATP6V0D1 ATP6V1B2 ATXN2L AUP1 AXIN1 AXL AZGP1 BACE2 BAZ1A BBOF1 BBS1 BCL2L11 BCL2L13 BCR BFAR BMPR2 BOC BPTF BRAP BRD10 BSDC1 BTF3 CA12 CACUL1 CALML4 CALU CANX CAP1 CAPN10 CARF CASP10 CAST CBFB CBX4 CBY1 CCDC24 CCDC66 CCM2 CCN1 CCNY CCNYL1 CCSAP CCT2 CCT3 CD200 CD276 CD44 CD81 CDH3 CDK10 CDK19 CDK4 CDK5RAP3 CDK7 CDKN3 CENPN CHD1L CHP1 CLASP2 CLIC1 CLK1 CLMN CLPP CMIP CNIH1 CNN2 CNN3 CNOT10 CNOT2 CNOT8 COL1A1 COL4A1 COL5A1 COL8A1 COPE COPS8 COQ10B COX10 CPNE1 CREB3L4 CREBBP CREBRF CRISPLD1 CSN3 CSNK1D CSRNP1 CSRP1 CTBP2 CTC1 CTDSP2 CTDSPL2 CTNND1 CTSZ CTTN CUL1 CUL5 CYFIP1 CYP4B1 CYRIB CYTH1 DAB2 DAP3 DAPK1 DBNL DCAF6 DDA1 DDB1 DDR1 DDX21 DDX27 DDX5 DEAF1 DEDD2 DENND2B DENND4C DENND5A DET1 DGUOK DHX9 DKC1 DLG1 DLG5 DMKN DMTF1 DNAJA1 DNM1 DNM1L DNM2 DOCK9 DPH5 DPM1 DPY30 DRG1 DST DTNB DTX3L DTYMK DUSP5 DYNC1LI2 DYNLRB1 ECE1 ECI2 ECPAS EDNRA EFEMP1 EGLN1 EIF2A EIF2D EIF3L EIF3M EIF4A1 EIF4G1 EIF4G2 EIF4G3 ELAPOR1 ELF5 ELK3 ELN ELOVL1 ELOVL5 ELP2 EMILIN2 EML3 ENAH ENDOV ENO2 ENOSF1 ENTPD6 EPAS1 EPB41 EPB41L2 EPCAM EPHA2 EPHB4 EPN1 EPN2 EPS8 ERBB2 ERBIN ERCC1 ERMAP ESYT2 ETF1 ETS1 EVA1C EVC EZR FAM114A1 FAM177A1 FAM184A FARP1 FARP2 FASTKD4 FAXDC2 FBLN2 FBXO25 FBXO3 FBXO4 FBXO7 FGD4 FGFR1 FGFR2 FHL2 FKBP4 FLNA FLOT1 FLYWCH1 FN1 FNDC3B FOXN2 FRMD4A FURIN FUS FXR1 FXYD5 G3BP1 GABARAPL1 GABBR1 GADD45B GALNT10 GANAB GARRE1 GATAD2A GCC2 GCOM1 GIGYF2 GIPC1 GIT2 GLB1 GLS GMFG GMPPB GNB1 GNL1 GOLGB1 GOSR2 GOT2 GPHN GRAMD1A GSR GSTA1 GSTK1 GSTO2 GTF2H1 GTPBP10 GUK1 GYG2 GYS1 HACD3 HAPLN3 HBP1 HBS1L HCLS1 HDAC7 HDAC8 HEATR5A HERPUD1 HEXA HFE HIF1A HIRA HLA-A HLA-B HLA-C HLCS HMGN1 HMOX1 HNRNPA2B1 HNRNPD HNRNPH1 HNRNPH3 HNRNPUL2 HP1BP3 HPS5 HSDL2 HSF4 HSPA13 HSPH1 HTATIP2 HUWE1 IDH3A IFNAR1 IFRD1 IFT122 IFT57 IL11RA IL17RC IL1R1 IL32 IL6ST ILF2 ILF3 IMMT IMPDH2 INO80B INTS13 INTS15 INTS3 INTS6 IPO7 IPO9 IRAK1 IRF1 IRF3 IRF7 IST1 ISYNA1 ITGA6 ITGAV ITGB5 ITGB6 ITPKC IVNS1ABP JHY JMJD1C JUP KATNA1 KBTBD2 KCNMA1 KCTD20 KCTD3 KDSR KIAA0319L KIAA1191 KIAA1217 KIF16B KIN KLHL21 KLHL29 KLK11 KLK5 KMT2E KMT5A KPNA1 KRIT1 KRT7 KRT80 KTN1 LAMA4 LAMC2 LARP1B LARP4 LARS1 LASP1 LDHA LDLR LGALS9 LGALSL LGMN LGR6 LIG1 LIMK2 LINS1 LIPH LMNA LPCAT3 LSM14B LTAP1 LUC7L MACF1 MAEA MAP2K1 MAP2K3 MAP4 MAP4K4 MAPKAP1 MARCHF6 MARCHF7 MARK3 MAX MBD6 MCCC1 MCUB MCUR1 MDC1 MDM2 ME3 MED15 MED16 MEF2D MFAP4 MGME1 MICALL1 MICU1 MIDN MINDY1 MLH1 MLLT6 MLPH MMRN2 MPC1 MPDU1 MPRIP MPV17 MRPL3 MRPL48 MRPL55 MRRF MRTO4 MSH2 MSH6 MTDH MTFR1 MTG2 MTMR4 MUC1 MVP MYH9 MYL6 MYL9 MYO1E MYO5C NACA NADK NAMPT NAP1L4 NASP NAXE NBAS NBPF1 NBR1 NCKAP1 NCOA4 NDEL1 NDST1 NDUFA10 NDUFA13 NDUFAF5 NDUFS2 NEDD1 NEDD4L NEO1 NET1 NF2 NFATC3 NFATC4 NFIB NFIX NFKB2 NFKBIA NFKBIE NFS1 NGLY1 NHERF1 NHSL3 NIPBL NISCH NKAPD1 NME1-NME2 NNMT NOD2 NOP53 NOP56 NOP58 NPEPPS NPHP3 NR1D2 NR4A1 NRDC NRP1 NT5C3B NUCB2 NUMA1 NUMB NUP155 NUP54 NUP88 NUP98 OASL OBSL1 ODF2 OGFOD3 OLFML2A OPTN OSBPL1A PACSIN3 PAFAH1B1 PAK1 PALLD PALM2AKAP2 PAPOLA PARK7 PARP12 PARP14 PARVA PCBP2 PCNX1 PDE4DIP PDE9A PDGFRA PDIA3 PDIA4 PDK1 PDLIM1 PDLIM2 PDS5A PDS5B PEX14 PFDN6 PFKL PGAP2 PGAP3 PGD PGR PHF1 PHF12 PHF20 PHF3 PHKB PHTF2 PI4KB PIGG PIGK PIGP PIK3CB PILRB PITPNC1 PKIG PKP3 PLAAT3 PLAGL1 PLAT PLAUR PLD3 PLEKHM2 PLEKHS1 PLOD2 PLP2 PLTP PMEPA1 PMF1 PMS1 POGLUT3 POLB POLG POLK POLL POLR2G POLR2H PPA2 PPARD PPFIA1 PPHLN1 PPP1CB PPP1R12A PPP1R13B PPP1R2 PPP2R2A PPP2R5C PPP4C PPP4R3A PPP6R3 PPRC1 PRDX5 PRKAG1 PRKCH PRKD3 PRKN PRMT2 PRMT5 PRPF6 PRR5 PRRC2B PRUNE1 PSAP PSMA4 PSMB6 PSMB8 PSMD1 PSMD13 PSMD4 PSME3 PSME4 PTGES3 PTGR2 PTK2 PTMA PTP4A2 PTPN12 PTPN13 PTTG1IP PUM2 PUS7 PXN QSOX1 R3HDM4 RAB10 RAB18 RAB1A RAB22A RAB6A RABGEF1 RABGGTB RAC1 RAD17 RAD51C RALB RALGAPB RANBP10 RAP1B RAP1GDS1 RARG RASA4 RASIP1 RBBP7 RBM27 RBM3 RBM39 RCL1 REEP3 RELA RELT RESF1 RFC2 RFFL RHOJ RIC8B RIF1 RIN2 RING1 RIPK4 RMC1 RNF10 RNF115 RNF14 RNF144B RNF19A RNF19B RNF43 RNPEP ROBO3 RPAIN RPL13A RPL18 RPL23 RPL36 RPN2 RPS11 RPS12 RPS15A RPS3 RPS5 RPS9 RRBP1 RREB1 RRM2B RTF1 RTN4 RUBCNL RUNX1 RWDD3 SANBR SAP30BP SAT1 SBNO2 SCAF1 SCAF8 SCARA5 SCARF1 SCMH1 SCP2 SCUBE2 SEC11A SEC14L2 SEC22B SEC23B SEC24C SELENBP1 SELENOI SEMA4A SENP2 SENP6 SENP7 SERINC3 SERPINA1 SERPINA3 SERPINE1 SERPING1 SETD2 SETD4 SGSH SH3BP5 SH3YL1 SHLD2 SHOC2 SHROOM3 SIK3 SIL1 SIPA1L1 SKIC8 SLBP SLC1A3 SLC2A1 SLC33A1 SLC35A1 SLC35A3 SLC35B2 SLC39A13 SLC39A9 SLC41A1 SLC43A3 SLC4A7 SLC50A1 SLC66A2 SLC6A8 SLC71A1 SLC7A6 SLC9D1 SLFN11 SLMAP SMARCC1 SMC4 SMIM11 SMIM7 SMPD4 SMPDL3B SNAP23 SNCAIP SNRPD3 SNURF SNX1 SNX5 SOBP SOD1 SP100 SPAG8 SPATS2L SPDEF SPDYA SPG21 SPIDR SPIN1 SPINT2 SPNS1 SPP1 SPRED2 SPRING1 SREBF2 SRF SRP72 SRSF11 SSB ST6GALNAC2 ST6GALNAC6 STAG1 STING1 STIP1 STT3B STX16 STX4 STYXL1 SUMF2 SUN1 SWAP70 SYNE4 SYNRG TAB2 TACC1 TAF4B TAF9 TAGLN TAGLN2 TARS1 TARS2 TBC1D1 TBC1D15 TBC1D22A TBC1D25 TBC1D8 TBC1D9B TCFL5 TCP1 TCTN3 TENT2 TESK1 TEX10 TEX264 TFAP2B TFRC THBS3 TIMM9 TINAGL1 TLCD3A TLE3 TLE4 TLK1 TM7SF2 TM9SF4 TMEM106C TMEM116 TMEM14C TMEM25 TMEM39A TMTC1 TMX2 TNC TNFAIP2 TNFRSF10A TNFRSF1A TNFRSF25 TNFSF12-TNFSF13 TNKS2 TNRC6B TNS1 TNS4 TOM1L2 TPD52L2 TPM1 TPM4 TPST1 TRA2B TRAPPC4 TRIM16 TRIP10 TRNAU1AP TSC22D4 TSG101 TSLIG3A TSPAN14 TSPAN3 TSPAN4 TTC3 TTC4 TTLL3 TTLL4 TUBB4B TXNDC11 TXNDC5 U2AF2 UACA UAP1 UBA2 UBE2B UBE2G1 UBE2K UBE2Q2 UBL3 UBXN4 UCK2 UGDH USP10 USP11 USP13 USP25 USP3 USP33 USP39 USP43 USP53 USPL1 UTP4 UXS1 UXT VEGFA VIPAS39 VMP1 VPS13B VPS26A VPS28 VPS37B VPS4B WBP1 WDR33 WDR44 WIPF2 WNK1 WRAP73 WWC1 XPO1 XRCC6 YARS1 YEATS2 YIPF2 YIPF3 YIPF4 YIPF6 YME1L1 YTHDF2 YY1AP1 ZBTB10 ZBTB35 ZBTB38 ZC3H14 ZCCHC10 ZFAND2A ZFAND3 ZFYVE27 ZMYM5 ZMYND11 ZNF263 ZNF346 ZNF532 ZNF562 ZNG1A ZSCAN18 ZSWIM4 ZYX
Column: srep01689-s2.xls-S43a_MATS_overlap_GrpA-Group_A_MXE
Caption: Supplementary InformationSupplementary Files

Genes (220): ADAM15 ADGRG1 AFF1 AFG3L2 ANK3 AP2M1 APH1A APLP2 APP ARFIP2 ATG7 ATP5MC2 ATP5PB ATP5PD AXL AZGP1 BBOF1 BCL2L13 BTF3 CA12 CALML4 CALU CBFB CCNYL1 CCT3 CDK4 CDK5RAP3 CDKN3 CENPN CLASP2 CLK1 COL4A1 CSNK1D CTBP2 CTTN CUL1 CYP4B1 DAB2 DAP3 DDX21 DDX27 DDX5 DENND2B DENND4C DHX9 DKC1 DLG1 DLG5 DNAJA1 DPM1 DRG1 DST ECE1 EGLN1 EIF4G3 ELAPOR1 ELK3 ELP2 EPB41 EPB41L2 ERBB2 EVC FAXDC2 FGD4 FGFR1 FN1 FOXN2 FXR1 GABBR1 GALNT10 GCC2 GSTO2 GUK1 HBS1L HEATR5A HTATIP2 IDH3A IFRD1 IL1R1 IL6ST ILF2 ILF3 IPO9 ITGB6 KCNMA1 KIAA1217 KLK11 KLK5 LAMC2 LASP1 LDHA LIG1 LIMK2 LTAP1 MAP4 MCCC1 MCUR1 MDC1 ME3 MLPH MRPL48 MRPL55 MRTO4 MSH6 MTDH MTFR1 MYL6 MYO5C NAP1L4 NASP NAXE NBR1 NDUFS2 NEDD4L NEO1 NET1 NF2 NFIB NISCH NOP53 NRDC NUCB2 NUMA1 PALLD PCBP2 PCNX1 PDGFRA PDIA4 PDK1 PFDN6 PGR PHF1 PHF12 PHTF2 PILRB PLAT PLAUR PLOD2 PLP2 PMF1 POGLUT3 POLR2H PPFIA1 PPP2R2A PRKCH PRMT2 PRUNE1 PSAP PSMA4 PSME4 PTK2 PTPN13 PUS7 QSOX1 RAB1A RAB6A RABGGTB RAD51C RBBP7 RNF43 RPL13A RPN2 RPS11 RPS15A RUNX1 SANBR SAP30BP SCP2 SCUBE2 SENP7 SERPINA3 SERPING1 SHLD2 SHROOM3 SLC2A1 SLC41A1 SLC43A3 SMC4 SMPD4 SNAP23 SNRPD3 SNURF SNX1 SNX5 SP100 SPRED2 SUMF2 TACC1 TAGLN2 TARS1 TCFL5 TCP1 TENT2 TFAP2B TFRC TMEM106C TMEM116 TMEM25 TMEM39A TMTC1 TNC TNFSF12-TNFSF13 TNRC6B TNS4 TOM1L2 TPD52L2 TRAPPC4 TTLL4 UAP1 UBL3 UCK2 USP13 UTP4 VEGFA VPS28 XPO1 YARS1 YIPF4 YME1L1 ZFAND2A
Column: srep01689-s2.xls-S43a_MATS_overlap_GrpA-Overlap
Caption: Supplementary InformationSupplementary Files

Paper: PMC3631769 (part 9 of 12)
